Paper: PMC6664713
Source: Rummagene, which extracts columns of genes from supplementary tables. Genes are given as human symbols even where the study used another organism, and not in the table's order.

Column: 13287_2019_Article_1341.nxml--Gene
Caption: the PrimeScript™ RT Reagent Kit with gDNA Eraser (Takara, Japan) to obtain cDNA. For miR-**1**  Primer sequences for RT-qPCRIL-6IL-8MMP1MMP3MMP9MMP13ADAMTS5miR-100mTORU6GAPDH
Genes (7): ADAMTS5 GAPDH IL6 MMP1 MMP13 MMP3 MMP9
